Paper: PMC12314080
Source: Rummagene, which extracts columns of genes from supplementary tables. Genes are given as human symbols even where the study used another organism, and not in the table's order.

Column: 41598_2025_Article_94861.nxml-Table_2-Gene
Genes (14): CDK1, CFTR, ESR1, HIF1A, HSP90AA1, ITGB1, ITGB3, MTOR, PIK3R1, PRKAA1, PRKCA, RXRA, STAT3, TERT
